Source: Rummagene, which extracts columns of genes from supplementary tables. Genes are given as human symbols even where the study used another organism, and not in the table's order.

Genes (6): C6 C2 C3 C7 C4A C5
Column: main.nxml--Unnamed_0
Caption: Table 2a, Table 2b, Table 2c, **Table 2d**  Estimation of Criteria Weights (scenario d)C1C2C3C4C5C6C7Sum

Paper: PMC10750097
